Gene lists read by software from the paper's tables and supplementary files (Rummagene). Names were converted to human gene symbols, whatever the organism studied; row order is not kept.

Genes (9): LRBA, CARD11, CTLA4, PIK3CD, PLCG2, TNFRSF13C, TNFRSF13B, CD27, ICOS
Column: ijms-19-00451.nxml--Gene
Caption: a polygenic disease which is the result of numerous genetic immune defects, summarized in **Table 1**  Genetic immune defects in common variable immunodeficiencyTNFRSF13BBAFF-RCD20CD19-B-cell receptor complexICOSGenes implicated in DNA repair (MSH5, MSH2, MLH1, RAD50 and NBS1)CARD11Bob1MHC regionADAMCTLA4PIK3CDNFκB2PLCG2LRBACD27

Paper: PMC5855673
